Source: Rummagene, which extracts columns of genes from supplementary tables. Genes are given as human symbols even where the study used another organism, and not in the table's order.

Genes (42): GALNT12, IGFN1, CDCP1, HELZ2, RRAD, IFI6, SAA2, TMEM171, SPOCD1, SFN, ISG15, BCL2A1, LCE1F, ZFP36, IFIT3, IFIT2, MX1, CCL5, PLAUR, HK2, HERC5, IL1A, IL6, CSF2, IFIT1, CTSS, STC1, IL24, ITGB3, PI3, MT1X, METRNL, TMEM158, MT2A, OASL, CLMP, ANXA10, LAMC2, LCN2, CD68, TNFAIP3, SLC52A1
Column: 12276_2025_1444_MOESM2_ESM.pdf-3-Unnamed_1

Genes (42): MXRA8, CENPS-CORT, COA7, CITED4, ZMYM6, IFFO2, NFIA, EFHD2, PADI1, PRKAA2, HES4, E2F2, CDC20, HEYL, SLFNL1, ORC1, CDCA8, TRNAU1AP, CENPS, KLHDC7A, STIL, ROR1, ECE1, ID3, PRPF38A, MRPL20, MRTO4, RAP1GAP, AUNIP, TENT5B, NPHP4, DEPDC1, CLSPN, EDN2, CAPZB, ERRFI1, SELENON, HMGN2, MICOS10, CDKN2C, RCC2, AGMAT
Column: 12276_2025_1444_MOESM2_ESM.pdf-3-Unnamed_2

Genes (42): ZC3H12A, SLC25A37, PRPH, CDKN1A, THEMIS2, NECTIN4, ARVCF, PML, MARCHF3, ITPR3, THSD1, NKX3-1, ARG2, YPEL3, COL6A2, NSG1, BEX4, SCG5, HES2, TM4SF19, CRTAC1, CSTA, GFPT2, PARP9, OAS2, GREM1, PNRC1, SP100, GCOM1, THBD, MUSTN1, CHST1, FLYWCH1, UNC5B, STAT2, TIPARP, NGFR, DNAJB5, BST2, BEX2, ZNF385A, IRAK2
Column: 12276_2025_1444_MOESM2_ESM.pdf-4-HSPA1B

Genes (42): CENPL, SLC44A3, PEX11B, MPC2, SORT1, RASAL2, RUMY3, LHX8, LRRC8B, GSTM4, TAGLN2, S100A3, KIF14, CELSR2, ZZZ3, WDR3, EPS8L3, H2AC20, NRAS, PSRC1, ZNHIT6, TLCD4, MAN1A2, CKS1B, COL11A1, RUMY2, WDR77, CRYZ, TUFT1, PTGFRN, SLC25A24, VAV3, DBT, ANP32E, S100A10, HS2ST1, UCK2, CDC7, ALG14, AHCYL1, S100A4, RUMY4
Column: 12276_2025_1444_MOESM2_ESM.pdf-4-GNG12

Genes (42): N4BP3, GPX1, XDH, LPIN3, HSPA6, TMOD1, WBP2, PLXNB3, TIMP4, PARP14, HMGA2, TIMP1, ABLIM3, GCH1, STRIP2, DHRS7, PPP1R18, PARP12, ARC, AREG, HMGA1, SLAMF7, REC8, MILR1, GALNT9, SH2D2A, C1QTNF1, RNF19B, UBE2L6, FCHSD1, CALCOCO1, GDF15, TNFRSF10D, SH3KBP1, MT1A, BMF, PLEKHM1, SP140L, DRAXIN, NR0B1, CLGN, LYNX1
Column: 12276_2025_1444_MOESM2_ESM.pdf-5-KDELR3

Genes (42): COX20, NEK2, TBCE, ABCB10, A1CF, TGFB2, NPY4R2, H3-3A, PDSS1, BMI1, ENAH, KCNH1, UBE2T, MTARC1, GPRIN2, MCM10, MSRB2, URB2, ITIH2, TFB2M, CHML, SYT15B, ZWINT, IDI2, MASTL, ANKRD30A, NPY4R, IARS2, HACD1, NUCKS1, SNRPE, KCTD3, GTPBP4, ZNF488, ANKRD16, NUAK2, PARD3, SRP9, FAM89A, PFKFB3, ZMYND11, RRP15
Column: 12276_2025_1444_MOESM2_ESM.pdf-5-CSRP1

Genes (42): NIPAL4, LAT, POLR2J2, SLFN5, RIN1, BTN3A1, P2RX4, SPRR2D, TNFSF9, DTX3L, HSD17B14, SERTAD1, PLK3, BMAL2, LACC1, SMIM29, LY96, PLA2G4C, G0S2, ULBP2, SAMD9, ENGASE, CNNM4, FBXO32, ZNFX1, LZTS3, NAMPT, TRIM21, PTGS2, GRIP2, DUSP5, FDXR, ARHGEF4, TP53INP1, S100P, EVI2B, DHRS9, CTSL, ASTN2, ST6GALNAC4, DMKN, ZC3HAV1
Column: 12276_2025_1444_MOESM2_ESM.pdf-6-GK

Genes (42): PLCE1, BICC1, NUDT13, VSIR, PBLD, TRIM6, KIF20B, PRDX3, IMMP1L, KIF18A, ERLIN1, PAPSS2, LGR4, ZNF511, E2F8, TSPAN15, PPP1R3C, RHOBTB1, NOLC1, TEAD1, BDNF, CEP55, TACC2, PGAM1, KIF11, DDX21, RTKN2, MTG1, AVPI1, CNNM1, CARS1, TRUB1, ECHS1, HKDC1, ANKRD2, MKI67, ARID5B, FAR1, TSPAN4, CYP26A1, CPN1, ANKRD1
Column: 12276_2025_1444_MOESM2_ESM.pdf-6-CISD1

Genes (42): CACNG8, DYSF, FADS3, PLXNA3, SLC17A5, GOLGA8A, PGF, MERTK, RAB38, IDUA, SERINC2, SAMD9L, WHRN, MICALL1, IFI44L, TPST2, SAT1, TMEM52, LRRC75A, ZMAT3, IER3, TNFRSF25, TIPE3, TMEM92, GPCPD1, APOL6, TYMP, NTN1, YPEL4, ABHD17C, RNF24, L1CAM, GNRH1, H2BC5, CFAP36, ADAMTS7, HCAR2, PLPP5, ASS1, NPTXR, LRP1, TPBG
Column: 12276_2025_1444_MOESM2_ESM.pdf-7-ICOSLG

Genes (42): SORL1, GANAB, RCOR2, PC, DNAJB13, XNDC1N, SYTL2, FJX1, ARFGAP2, ARRB1, LIPT2, PACS1, GRAMD1B, PDGFD, FLRT1, INCENP, FAM111B, RTN4RL2, ACP2, NRGN, ALKBH8, FEN1, RBM4, PIH1D2, ASRGL1, ARHGEF17, BANF1, P2RX3, RBM14, ARHGAP42, TPCN2, TIMM8B, ANAPC15, CKAP5, SHANK2, UCP2, ALX4, H2AX, LRRC51, SLN, TIMM10, COX8A
Column: 12276_2025_1444_MOESM2_ESM.pdf-7-CAT

Genes (41): SH3BGRL3, BORCS5, RGMA, ATP6V1F, MROH1, BICDL1, NPIPB11, MDM2, TMCC3, TRIB1, VDR, H2AC18, ACER2, MYO5A, SP110, DNAJA1, SPEG, PRKD2, RRBP1, MT1G, MAGED4B, MICAL1, GAMT, ATG2A, RRM2B, LYNX1-SLURP2, MAPRE3, IFI35, TPRG1L, ARSG, H2AC19, TPP1, BTN3A2, EML2, MAGED4, TMEM132A, FBXO44, CREBRF, CORO2B, EFNB1, TMEM59L
Column: 12276_2025_1444_MOESM2_ESM.pdf-8-TSPYL2

Genes (42): RASSF9, ETFRF1, KRT81, ETNK1, FOXM1, GALNT4, TNS2, TROAP, LIN7A, MAGOHB, GLI1, TMT1B, RBMS2, PDE3A, SNRPF, BLOC1S1, RDH5, NCAPD3, PUS7L, GAS2L3, YEATS4, SLC38A2, FGD4, LRP6, HYLS1, KRT18, TEAD4, ESPL1, KRT4, HOXC8, PCED1B, KRT80, ALX1, ATP5F1B, PA2G4, PKP2, SLCO1B1, TPI1, YAF2, NTS, CNTN1, KRAS
Column: 12276_2025_1444_MOESM2_ESM.pdf-8-CHEK1

Genes (42): LCE1E, SLC26A6, FRMD8, INSYN2B, USF1, CASP10, LAPTM5, F3, SHC2, PLA2G4B, SQOR, MAGEH1, TTC39B, NBPF15, ASAH1, ELL2, CGB7, PLEKHO2, BEST1, VWCE, SPATA18, H2BC12, KDM7A, USP18, PSMB8, HRH1, ANKRD29, IL33, AK1, BRICD5, ADRB2, HERC6, FNDC4, AADAC, GIPR, NBPF9, TDRD7, CCN3, ADAR, CSNK1E, MIA3, ALOX5
Column: 12276_2025_1444_MOESM2_ESM.pdf-9-DUSP6

Genes (42): DIAPH3, MTMR6, PXMP2, CIT, LATS2, ZNF605, MZT1, BRCA2, CRY1, SKA3, GTF2H3, SLC7A1, MBNL2, PEBP1, RFC3, NUDT15, KMT5A, HNF1A, ABTB3, SDSL, NDFIP2, HMGB1, MIPEP, BORA, EBPL, NFYB, POSTN, STARD13, IFT81, NALCN, KLF5, VWA8, SPRYD7, SLC25A3, PMCH, LMO7, NCOR2, GPC6, GPALPP1, PCDH9, PUS1, NUAK1
Column: 12276_2025_1444_MOESM2_ESM.pdf-9-PARPBP

Genes (42): RPS27, H2BC21, INO80B, FAM25A, GPX3, NRBP2, SAXO4, ACTA2, NPAS2, TPRA1, SYT7, TRIM3, GSAP, RINL, RAB5B, PIM2, LIMK1, SRGN, POPDC1, RALGDS, TRIM8, SERPINB8, DCUN1D3, SDC4, DNER, TAP1, CLP1, CCNO, CES2, RGS16, RAB4B, POMGNT1, SPRED3, EFR3B, ATP2B4, BHLHE40, RAP2B, MGST2, SHISAL1, CYGB, HOXC4, OPTN
Column: 12276_2025_1444_MOESM2_ESM.pdf-10-RRAGD

Genes (42): ACOT1, CCDC85C, COL4A1, XRCC3, DHRS4L2, GABRA5, SPTSSA, SPRED1, UBE3A, ZNF770, WDHD1, TEDC1, TJP1, EXOC3L4, CDCA4, PCID2, JDP2, ARHGAP11A, EFCAB11, FLRT2, SERPINA3, LRR1, NRXN3, POLE2, CRIP1, F7, SPTB, AJUBA, G2E3, POMT2, DHRS4, TRIM9, SPTLC2, GABRB3, MTHFD1, F10, STXBP6, TRMT61A, FANCM, THBS1, KNL1, ATP11A
Column: 12276_2025_1444_MOESM2_ESM.pdf-10-IRS2

Genes (42): DAXX, ISY1-RAB43, CCDC167, GPR87, BBLN, MTURN, ZNF774, COL16A1, NATD1, TRANK1, CPPED1, NAPB, KLHDC7B, RBPMS2, ARSA, C1QL4, NOP53, TIFA, TNFAIP8, TMEM91, TAB3, RELA, MYPOP, ENTPD4, SIN3B, MTSS1, KCNK6, QSOX1, SESN1, ZNF697, STN1, STK10, CALB2, BCL10, VPS11, STMN4, ARL4D, GABBR1, GDI1, AIFM2, LY6K, HLA-E
Column: 12276_2025_1444_MOESM2_ESM.pdf-11-EMILIN3

Genes (42): POLR3K, MEIOB, CDH16, SLC27A2, NPTN, SLC5A11, NR2F2, THSD4, PDE8A, COQ7, SHCBP1, ZC3H7A, RPGRIP1L, VASN, ZWILCH, TEDC2, EARS2, BLM, KIF23, KIF22, ERI2, SMAD6, PRC1, DIS3L, FANCI, EEF2KMT, OIP5, SORD, METRN, SNRNP25, RCCD1, NUSAP1, CHRNA5, DCTPP1, QPRT, MYO5C, WDR76, ITGA11, IGF1R, DUT, NTRK3, PIF1
Column: 12276_2025_1444_MOESM2_ESM.pdf-11-CKMT1A

Genes (42): PPM1K, PPIF, INPP1, ARL1, FOSB, TMEM151A, PGGHG, TVP23C-CDRT4, RILPL1, HCAR3, PTPRU, MCRIP1, TNIK, GPRIN1, SMG8, IFNAR2, ZNF581, PTAFR, DMRTA1, PHLDA2, MDK, MSC, CUL7, MARCO, ALOXE3, TTLL4, CCL3L3, XAGE1B, MOB3C, AOC2, MINK1, CYTH1, FOS, CHST2, SH2B3, RASSF5, SLC17A7, COL7A1, CTSH, GOLGA3, XAGE1A, ZNF574
Column: 12276_2025_1444_MOESM2_ESM.pdf-12-INSYN2A

Genes (42): CCL2, CISD3, COTL1, CENPN, PMP22, SHMT1, MTSS2, SLC7A5, ACACA, RDM1, GLP2R, TP53, CDT1, SERPINF2, PIMREG, CYB5B, ZNF594, CMIP, AARS1, PDF, DPEP1, ARHGAP23, ATAD5, NXN, CMC2, TRIM16, DHODH, UBE2G1, DHX33, EIF5A, PIGW, CDC6, RFLNB, BCO1, CYB5D1, TMEM97, NQO1, ITGAE, NUP88, GCSH, ASGR1, HASPIN
Column: 12276_2025_1444_MOESM2_ESM.pdf-12-CHTF8

Genes (42): VIM, SELENOM, RSAD2, USO1, ZBTB7A, GPR108, RRAGA, CYP1A1, PLEKHF1, BCL2L2-PABPN1, MAGED2, LIF, TRAF1, RPL36, SLC22A15, HECA, USP35, SNX21, WNT9A, DIRAS1, PPY, ITGA5, GMIP, CLMN, ARID3B, CDKN1C, JUND, ANKMY2, MEGF6, DEFB1, CYTH2, GOLGA2, LIN7B, NEURL3, H1-2, EFL1, PSMB6, NBPF8, SSR3, UBXN7, FAM43A, LAMB3
Column: 12276_2025_1444_MOESM2_ESM.pdf-13-FXYD5

Genes (42): FZD2, CASKIN2, MRPL12, CAVIN1, IGFBP4, ERLN, DSC2, PRKCA, CABLES1, AFG3L2, ARL16, EIF4A3, TYMS, MKS1, UBTF, HEXIM1, BRCA1, PSMC3IP, NDC80, MGAT5B, NME1, PRR15L, BIRC5, MAP3K14, GIP, SLC25A10, HLF, DBF4B, TK1, EME1, ENOSF1, SPOP, ALYREF, RAB37, MTCL1, CUEDC1, CNTNAP1, BRIP1, KIF18B, NAGLU, PLEKHH3, TTR
Column: 12276_2025_1444_MOESM2_ESM.pdf-13-TOP2A

Genes (42): PPP1R14C, CCDC30, PAX8, DCP1B, IGBP1, UBXN1, CNP, ROBO3, PANX1, APOL2, STXBP1, EHD3, SFRP1, CSGALNACT2, FAM219A, SIX1, ERFL, NRBF2, NPIPB12, WTAP, ZNF337, CRABP2, ARFGAP1, HAS3, WASHC2A, SUSD6, SCHIP1, HK1, SH3PXD2A, MYL5, SCX, ATOSB, BPGM, MARF1, TICAM1, NOVA1, UQCR11, IFFO1, TREX1, RDH10, CCNL1, CEP170B
Column: 12276_2025_1444_MOESM2_ESM.pdf-14-FAM89B

Genes (42): ARRDC2, PPAN, ISYNA1, UHRF1, SMAD7, TLE2, CRB3, SOCS6, ZNF236, NEDD4L, CYP4F3, PEX11G, TIMM13, TEKTIP1, GIPC1, MISP, OLFM2, CYB5A, CD320, HAUS8, AP1M2, POLR2E, PHLPP1, RNASEH2A, MBD3, CTIF, MAPRE2, SEMA6B, TMX3, ARHGEF18, ALPK2, DDX39A, ATP5F1D, ZNF507, BCL2, HNRNPM, PTBP1, SMAD2, VAV1, SKA1, ADGRL1, UQCRFS1
Column: 12276_2025_1444_MOESM2_ESM.pdf-14-ACTG1

Genes (42): RTL8C, ZNF841, ZFYVE19, GPKOW, MAP2, TMEM225B, GRIN3B, ZSWIM8, MLLT11, APOBEC3C, STX12, TOM1, MXI1, EIF5A2, GRINA, EIF1AD, DYNC1I2, CREG1, CARD6, ENTPD7, TNFAIP1, TRIM11, NSMF, RNF168, PANX2, PCDHGC3, CDK5R2, NINJ1, ZNRF1, FIG4, PATL1, HDHD3, SLC9A7, HYPK, PRX, HLA-A, SLC31A1, RPL12, LPAR2, TOX2, TRIML2, TRIM38
Column: 12276_2025_1444_MOESM2_ESM.pdf-15-OGFR

Genes (42): CA11, CAD, ID2, CHAC2, UBE2S, IL11, TMEM190, WDR43, GEN1, IGFLR1, ZNF146, CRIM1, SULT2B1, ACTN4, TMEM145, SYNGR4, BCAM, ETFB, LBH, PRADC1, SPTBN1, PRODH2, SLC3A1, LRPPRC, DBP, SLC1A5, ZC3H4, SARS2, CLDND2, TTC32, FCGBP, RAB10, ZNF599, MATN3, WDR35, CALM2, LIPE, ZNF772, ZNF260, SRSF7, EML4, RUVBL2
Column: 12276_2025_1444_MOESM2_ESM.pdf-15-RHPN2

Genes (42): ZNF133, IRGQ, DUSP10, AGAP5, TCEAL9, PLCG2, FAM131A, MACO1, SMURF2, COG1, TBC1D17, RNF39, GUCD1, TMEM102, ARPC1B, RPL36A-HNRNPH2, FUT3, ZNF30, VPS9D1, SPAG7, CHURC1, ANKRD24, TRIM34, FAM167B, GRIN2D, GATA2, INSL3, IL15RA, AFAP1L1, TEP1, PLEKHB2, TNF, FBXL20, OVCA2, SPMIP1, CASP7, TAOK3, FST, HSPH1, WASHC2C, ITPKC, DUSP7
Column: 12276_2025_1444_MOESM2_ESM.pdf-16-OAF

Genes (42): MCM6, PSMD14, BARD1, BUB1, PKP4, NFE2L2, ITGB6, INHBB, GRB14, ST3GAL5, PHOSPHO2, NCKAP5, FIGN, AGPS, CPS1, EPB41L5, ATP5MC3, OSGEPL1, NOSTRIN, LYPD1, CAVIN2, ITGAV, MOB4, NCAPH, COA5, RPE, ARL6IP6, MAP3K2, POLR1B, KRCC1, CDCA7, ST6GAL2, GPR39, HSPD1, MRPL35, USP37, MALL, DDX18, FZD5, COL3A1, TMEM177, NEMP2
Column: 12276_2025_1444_MOESM2_ESM.pdf-16-POLR1A

Genes (42): PI4KB, SAMD4B, MAP3K5, NPIPA2, RBM38, SEC24A, TCAP, UBE2Z, IFNAR1, OSR1, LCE1B, TMEM63A, ZNF853, TM2D1, ETV3, RAD52, NPIPA3, NBPF19, GGA3, AKAP17A, FBXW7, STX16, LCE1C, SBK1, PHF13, REEP2, NECTIN1, NR2C1, CYP4F11, FAM171B, ELF3, HSPBAP1, ADGRE1, TRIP10, PTEN, GPR3, UBALD2, GOLGA5, HINFP, TNIP2, PLEKHM2, DLGAP4
Column: 12276_2025_1444_MOESM2_ESM.pdf-17-PRMT2

Genes (42): PLCB4, CDC25B, NAA20, LBP, USP40, SEPTIN2, IRS1, SCG2, TUBA4B, EYA2, SRSF6, SNRPB, NFATC2, TPX2, DSTN, FN1, RIMS4, SACK1D, GLB1L, UGT1A8, SH3BP4, UBE2C, UGT1A6, PEDS1-UBE2V1, E2F1, JAG1, FARSB, PXMP4, UGT1A9, MMP24, MCM8, RBL1, TGIF2, FOXS1, CRLS1, MANBAL, AP5S1, PARD6B, GZF1, MYBL2, DSN1, HNF4A
Column: 12276_2025_1444_MOESM2_ESM.pdf-17-ABCB6

Genes (42): CALU, TLCD5, TEAD3, HMGXB3, HDAC10, PRODH, CD63, CCDC71L, ARPC1A, STAT5A, MSANTD3, SNPH, ZBTB34, RGCC, RNF25, GPAT3, MEGF11, RAB6A, RASA2, ZNF646, NBPF26, RABAC1, AGO2, LRRC32, NR1D1, RPL39, OTUD5, TMEM8B, TMEM44, RELT, SNX12, FAM171A2, CASK, PMAIP1, IFIT5, EID2B, TNFRSF11A, BAK1, RELB, ZDHHC4, TREM2, HEBP1
Column: 12276_2025_1444_MOESM2_ESM.pdf-18-POM121C

Genes (42): GTSE1, RSPH14, HSF2BP, PSMG1, RIBC2, SIM2, U2AF1, MICAL3, ZNF512B, CHL1, CHAF1B, CELSR1, RIPK4, H1-0, ANKRD54, URB1, CLTCL1, CDC45, PDXK, MRTFA, SUSD2, MTFP1, TTLL12, PDGFB, POLR3H, ARFRP1, DESI1, GABPA, RAE1, XRCC6, COL18A1, APOBEC3B, SMARCB1, VAPB, TST, CENPM, PES1, CDC42EP1, CYP24A1, TXNRD2, NKAIN4, ZNRF3
Column: 12276_2025_1444_MOESM2_ESM.pdf-18-AURKA

Genes (42): HHAT, CYBRD1, PPARD, GTF2E2, WDR6, SNAI3, CABLES2, RAI14, CNNM2, POLL, STBD1, CD83, WIPI2, F2RL2, IFNL1, CATSPERG, PAGE2B, SAP130, SMIM38, CEBPB, BAHD1, CCDC28A, PPP3CC, TMEM243, OTUD3, LENG1, SMTNL1, DPYSL4, RASGRF2, RASSF8, CHST15, IRF2BPL, PITPNC1, RPL23A, SEC24C, GAS6, TMEM87B, POLH, TUT7, RPS10-NUDT3, ARRDC3, CFAP68
Column: 12276_2025_1444_MOESM2_ESM.pdf-19-GID4

Genes (42): NR1D2, POLQ, CHST13, MRPL3, TNNC1, ELP6, IGSF11, RYBP, PHLDB2, SEC22C, H1-10, SGO1, ARL13B, CLASP2, CDC25A, B4GALT4, ANKRD28, KIF9, DAG1, IFRD2, HEG1, RIOX2, NUP210, OXNAD1, MST1R, ACOX2, THOC7, TGFBR2, SIDT1, TRAIP, KAT2B, POC1A, NKIRAS1, CTDSPL, MITF, PROS1, UPK1B, RFT1, CADM2, CACNA1D, CNOT10, ALCAM
Column: 12276_2025_1444_MOESM2_ESM.pdf-19-CIDEC

Genes (42): PCDHAC2, NPPC, CCDC85B, CASP1, FAM193B, ABCA1, RPL26, ZUP1, SMTNL2, SCAMP2, COG5, SLC6A17, ARNT, CSNK2A2, ZC3H12C, ST7, IER3IP1, HOMER1, WHAMM, SAR1A, LURAP1L, ZFYVE1, PARP3, TMEM38A, UBAP1, KHNYN, MAP3K10, ALKBH7, SUGCT, ZBTB4, NXF1, PHYKPL, TVP23C, PLTP, GIGYF1, TMEM150C, POM121, APBB1IP, HSPA12A, SLC6A15, GOLGA6L9, CDIP1
Column: 12276_2025_1444_MOESM2_ESM.pdf-20-RHOG

Genes (41): UGT2B11, ABCG2, PDLIM5, EIF4G1, GFM1, FRAS1, MAPK10, PFN2, LETM1, NCAPG, ACTL6A, AFAP1, TIGD2, BMPR1B, P3H2, NAAA, SHISA3, YTHDC1, IGFBP7, MCCC1, LIMCH1, CC2D2A, ECT2, PLAC8, CEP135, KLB, NSD2, ARHGAP24, SUCNR1, GPRIN3, MB21D2, PARL, UGT2B15, MRPL1, PAICS, CLDN1, STK32B, LPP, SLC4A4, TRMT10A, TRA2B
Column: 12276_2025_1444_MOESM2_ESM.pdf-20-TM4SF4

Genes (42): FYN, RPL36A, UAP1, ANGPTL6, FOXO4, TMEM255B, CORO1B, PTPDC1, YBEY, C1S, ZCCHC24, ELOVL3, POPDC3, MT1B, RPL37, DDRGK1, CTNS, NYAP1, TIGD3, SEC61B, ZNF761, IFNLR1, MSX1, TMEM63B, UBA7, CCDC174, TTYH3, FHDC1, MAX, DUSP16, PCNX2, TANC2, SDCBP2, APBA3, PI4K2A, SLC8A1, TATDN2, IFITM10, LONRF3, PANK1, TP53INP2, SP6
Column: 12276_2025_1444_MOESM2_ESM.pdf-21-GOLGA8O

Genes (42): SCOC, GLRX, SYNPO2, CDH6, FGB, FAM241A, ERBIN, NEIL3, ST8SIA4, GALNT7, CCNA2, SREK1IP1, NR2F1, TMEM192, DHFR, XRCC4, WWC2, LMBRD2, MAML3, CENPK, CLPTM1L, JADE1, SLC7A11, ANK2, PTCD2, NOCT, IL15, PALLD, PGRMC2, ZBED3, F2R, PLK4, FGA, PLRG1, CLDN22, MND1, CENPH, MCIDAS, HHIP, MYO10, PDE8B, FGF2
Column: 12276_2025_1444_MOESM2_ESM.pdf-21-GAR1

Genes (42): RHBDL2, TMUB2, IL17RD, LYST, MTMR4, GRB10, HECTD3, TSPAN5, TBC1D25, RUSC1, SUN3, CDC37L1, EIF1B, PUS3, LMOD1, CDC42EP2, USP27X, MICA, KAZN, PHLDA1, HABP4, KIZ, NSMAF, SRXN1, EPS8L1, GRHL3, CSF2RA, MTFMT, UBE2H, BTBD10, ZG16B, ETV6, TREM1, PRAF2, HDAC9, MRPL17, SORCS2, CHMP3, MSX2, PRR13, RPL28, SLC39A13
Column: 12276_2025_1444_MOESM2_ESM.pdf-22-EBF4

Genes (42): DUSP1, CPLX2, UQCRQ, CD14, RNF145, H4C1, DRD1, PAK1IP1, HFE, GALNT10, SLC17A1, ELOVL2, SLIT3, WWC1, RBM24, CDC25C, PTTG1, H1-3, NEDD9, FBXL17, FBN2, SERPINB9, NR3C1, UBLCP1, GMDS, FGFR4, RPP40, FSTL4, SLC12A2, H3C2, SYNPO, RBM27, CPEB4, NOP16, TXNDC5, TRIM7, GMNN, TGFBI, SGCD, DCDC2, HNRNPAB, EDN1
Column: 12276_2025_1444_MOESM2_ESM.pdf-22-MACIR

Genes (42): UQCRB, SDC3, SLC25A6, CNOT4, MCTS2, IGDCC4, CLDND1, MICB, FUT8, SCO2, RIMS3, GLTP, ZNF565, TMEM184B, PPP1R26, GCKR, TRAF6, ADCY1, MOCOS, OLFM1, MAP3K3, ANKRD10, ZNF205, BCL6, TTC3, UBOX5, LRRC8A, KLK4, FAM241B, UBE2J1, XYLT2, PLEKHA4, WFS1, PIP4K2C, SLC22A17, MEIS3, SRSF5, HEBP2, HLA-G, SPAG9, DRC10, ISL2
Column: 12276_2025_1444_MOESM2_ESM.pdf-23-MSS51

Genes (42): NCOA7, TFEB, COQ3, VARS1, ME1, CCN2, PREP, ZBTB12, CD2AP, COL21A1, DLK2, ECHDC1, FKBP1C, PHACTR2, MCM3, ASF1A, ARHGAP18, PDE7B, CENPW, KCNK5, BYSL, EPB41L2, SPDEF, HINT3, AKIRIN2, ADGRG6, NDUFAF4, GOPC, RTN4IP1, HMGN3, FKBP5, TMEM14A, FILIP1, TRAM2, KCNQ5, UNC5CL, CCND3, DDX39B, KIFC1, BCLAF1, BLTP3A, TTK
Column: 12276_2025_1444_MOESM2_ESM.pdf-23-TCF19

Genes (42): RNASEL, RASA4B, BIRC3, DAP, UBQLN4, EFCAB10, VRK3, TBX19, LHX3, SMIM10L2A, LMO2, DCDC2C, SNAP29, ABCA3, SOX4, TMEM115, UBE2D4, MRPL34, E2F7, IGFBP6, VPS18, TMEM170A, GRHL1, ARAP1, AGAP9, RMC1, TTC39C, HSPA4L, RPL11, ZNF436, KRTAP5-1, YJU2B, ATP2A1, MED12, CPSF4, PHETA1, NBPF11, GOLGA6L10, NCEH1, ZNF526, TUBGCP6, TRADD
Column: 12276_2025_1444_MOESM2_ESM.pdf-24-YIF1A

Genes (42): PHTF2, FAM133B, ACTB, ELMO1, UPK3B, LRP11, SEMA3C, GTF2IRD1, SEMA3E, TRA2A, DBNL, YWHAG, AIMP2, VKORC1L1, MAFK, DNAAF5, DDC, LANCL2, CNKSR3, AKAP12, AGMO, ARID1B, RPA3, TNS3, EGFR, FIGNL1, THSD7A, CASTOR2, POLR1F, ZNF12, CYCS, CACNA2D1, LSM5, CCT6A, RFC2, DCPH1, GTF2I, ANLN, H2AZ2, PLG, CBX3, SLC22A3
Column: 12276_2025_1444_MOESM2_ESM.pdf-24-ULBP1

Genes (42): RASD1, MRPL10, SLX1B, ZRANB1, GCNA, ELOVL7, KRTCAP3, FANK1, RHBDL1, ITSN2, IRAK1, SLC6A8, DGKE, FOXQ1, TBC1D3L, POF1B, TNC, TMED9, DENND4C, ALAS1, ZGPAT, BTN2A2, GOLGA8R, ZDHHC18, RPS6KC1, PIP4K2A, S1PR2, IRF4, NHLRC4, CSNK1G1, DTX3, TPD52L2, STXBP3, MAMSTR, BBS2, EZH1, TUBG2, EIF4E2, PACC1, GOLGA8Q, UPK3BL2, ZNF296
Column: 12276_2025_1444_MOESM2_ESM.pdf-25-NMNAT2

Genes (42): CLU, BMP1, RGS20, TMEM139, BPNT2, PON2, ABCB8, MCM7, CAV1, LUC7L2, SLC39A14, SGCZ, AKR1B10, XRCC2, NCAPG2, PRKDC, DPYSL2, SCARA5, CDCA2, PEG10, FGL1, PDK4, ZNF789, ZNF467, MAK16, LAMB1, HR, PBK, PRAG1, NAPEPLD, SCARA3, ARMC1, AGPAT5, INTS9, GPR37, HILPDA, NDUFA5, ORC5, MTUS1, VXN, PON3, SLC25A13
Column: 12276_2025_1444_MOESM2_ESM.pdf-25-GNG11

Genes (42): PELO, DUSP14, SYF2, USP48, USP30, SACK1G, OSBPL6, SLX1A, LIX1L, TRIM35, STAM, ZNF267, DDX3Y, ADAMTS12, COL11A2, TAF1A, GOLGA6L4, AK3, EIF4EBP2, SALL4, PAPLN, SPART, CCDC82, KLC2, BICD2, TBC1D3F, ATP6V1E1, ARL8A, TCEA3, MEA1, PSORS1C2, TMEM38B, SPINDOC, APOBEC3H, TBC1D10B, PFDN6, ZBTB43, CNPY3, AP1G2, HOXC13, REM2, STX5
Column: 12276_2025_1444_MOESM2_ESM.pdf-26-IL12A

Genes (42): NFIB, ZHX1, OTUD6B, MOB3B, TONSL, POP1, RUSC2, FZD6, ANXA13, CNTNAP3B, MYC, CNTNAP3C, SLC33A2, MELK, SNTB1, ATAD2, PYCR3, GLDC, TRAM1, FBXO43, GPR20, CA9, MATN2, HGH1, KIF24, MED30, ARHGAP39, RAD21, DSCC1, CDH17, PIGO, BOP1, RECQL4, PHF20L1, MLLT3, DEPTOR, ASPH, INSL4, UBR5, ZC2HC1A, CYRIB, CHRAC1
Column: 12276_2025_1444_MOESM2_ESM.pdf-26-LACTB2

Genes (42): PLAA, FILIP1L, ELOB, TTL, KLF6, RAPGEF3, ATF4, DYNLT1, ATL1, ABCC5, ASPHD2, BRAP, KXD1, BAIAP2, SRGAP2B, AHCYL2, WFDC5, TMEM184C, STX6, TNFSF14, MORF4L1, ZNF2, HIC2, CHMP4B, APLP2, ZNF354A, PELI1, MOCS2, CTC1, MAFG, STAM2, RBBP5, TRIM45, ABCG4, CFAP74, DAB2IP, ZNF579, TFG, PPM1N, SLC68A1, WIPF3, EXOC1
Column: 12276_2025_1444_MOESM2_ESM.pdf-27-SCAND1

Genes (42): GNG10, ZNF618, POLE3, RABEPK, AGTPBP1, CKS2, SAPCD2, NEK6, ENDOG, IER5L, GYG2, NHS, DAPK1, NIPSNAP3A, CLCN4, PTCH1, FRMD3, ARSL, B3GALT9, C5, PRRT1B, ZBED1, ZNF367, SMC2, PTPA, NR4A3, DYNC2I2, CTNNAL1, MID1, FAM120A, SVEP1, RMI1, ABL1, PKN3, TTLL11, PHF19, ENTPD2, WWC3, DENND1A, PLCXD1, FOXE1, CLTRN
Column: 12276_2025_1444_MOESM2_ESM.pdf-27-PSAT1

Genes (42): VNN1, ANKFN1, POLR3GL, GOLGA8N, GJA3, KCNQ3, ZNF554, CBARP, TBK1, PLIN3, CCDC60, GPR50, GOLGA8H, LAMP2, RASA4, SPAG4, KIF3A, LSM12, FAM120B, CHRM4, SLC45A3, TANK, FGR, TBC1D3I, PRDM10, XPNPEP1, SS18L1, TUBAL3, MAPRE1, CHRNA3, MKNK2, RPL38, ZNF768, MAPKAP1, APOBEC3D, KCNG1, WFDC2, HIPK4, MAST3, CCDC117, ZNF280A, NIPAL3
Column: 12276_2025_1444_MOESM2_ESM.pdf-28-NRBP1

Genes (25): ERCC6L, KIF4A, HNRNPH2, AR, TMSB15C, HSD17B10, CNKSR2, PLS3, VBP1, SMC1A, CLDN2, MBTPS2, SYTL5, TAF9B, NUP62CL, TMSB15B, YY2, SPIN4, G6PD, BRCC3, PGK1, SUV39H1, SLC25A43, CENPI, BCOR
Column: 12276_2025_1444_MOESM2_ESM.pdf-28-EIF1AX

Genes (13): RENBP, SPRY1, MRPS21, ZNF18, DLG2, CXXC1, MAPK7, PARP4, SYN2, APAF1, MTX1, SH3GLB1, AMZ2
Column: 12276_2025_1444_MOESM2_ESM.pdf-29-CLEC11A

Paper: PMC12130484
